Paper: PMC6343001
Source: Rummagene, which extracts columns of genes from supplementary tables. Genes are given as human symbols even where the study used another organism, and not in the table's order.

Column: 41598_2018_36401_MOESM3_ESM.xlsx-MutFams_genes-GENE
Caption: Supplementary Table 11
Genes (471): SLC49A4, INSR, KIT, MET, CELSR2, BARHL1, ADAMTS20, PCDHB10, DCC, NPTXR, SIGLEC10, NKX2-1, SRBD1, PCDHA13, FOXA1, HRAS, RAC1, MYH2, PLIN4, NOTCH4, COL5A3, LMTK3, POU3F4, DDR1, SLC4A10, PCDHGA1, CRISP3, HHLA2, ZNF479, PIP4K2B, PTEN, TNR, AKAP13, DUSP19, ANGPT1, ZNF506, ISX, ACTB, ITSN1, VAV2, PCDHGA3, DUSP1, CA2, ROBO1, NELL1, UNC5D, FOXF2, ITSN2, FOXD4, MCCC2, NPTX2, DPP10, MYD88, CA7, NRAS, FOXL1, HOXA7, XDH, FOXB2, KIF26B, KLHL1, CPA3, FOXK2, ACTA1, PIK3C3, GRIA3, CNTN6, CA8, FOXL2, EZH2, CFHR3, PIK3CG, MCTP1, PDHA2, ZNF429, CD300A, CYP4F2, CA12, SIGLEC8, COL14A1, CEACAM20, SMARCA4, DES, RIT2, ZNF43, SIGLEC12, TBC1D3G, ARHGEF18, CSMD1, C8A, PIK3CA, ZNF432, TSHR, PCDHA5, KRAS, BAP1, IL33R, SH2D1A, KCNC2, VAV3, KRT77, ELAVL2, GRIK4, CPA2, SOX15, CNTNAP2, CPXM2, RAP2C, CNGA3, FOXC1, NKX2-2, FCRL5, CA9, RPS6KA3, EPHA7, ERBB2, SOX21, CRISP2, GLIPR1, FOXG1, LPA, ZNF107, CDH9, FLT3, HLA-DQA1, KRT1, KRT81, PCDHB7, SYT9, HOXD4, PSD2, BCL6, ZNF714, CD33, PCDHGA6, MAN1A1, TSPAN8, FBXW7, SYN1, POU4F2, NSMAF, POU4F3, CPA6, CACNA1S, POTEB, ARHGEF15, PRDX1, CIC, RALA, PIK3C2G, ZNF585A, TGFBR2, PRKD1, FOXA2, UGT2B4, PCDHB16, SYNE1, CYP4F12, ZNF138, KRT86, ARFIP1, LIPI, PCSK5, CD1B, CD1C, BMPR1A, C6, ZNF430, GRIK1, MAN1C1, DSP, UGT2B10, C1QTNF2, IRF6, ZNF189, LILRA1, PYGM, LHCGR, SLC46A3, REG1A, PNLIP, KRT15, PGGHG, NOTCH1, KDR, SYT3, MYH1, PLEC, NTRK3, ZNF585B, SIK3, FOXQ1, ZNF649, C1QTNF7, ARHGEF26, CA5B, PCDHB4, UGT1A7, PREX2, TPTE, BARX2, DUSP22, GSTM5, PCDHA3, CPZ, HOXA6, RPS16, FLNB, CPE, CAMK1, SYNCRIP, KCNC3, HGF, KRT6C, GCK, COLEC10, BTN2A1, UGT2B28, DYTN, GALNT14, SOX3, HOXC5, ACTC1, LRRTM4, PCDHGA2, CA3, HIF1A, SOX1, ZNF560, CABP1, SH3GL1, SNX13, CBL, GAK, ZNF80, CGNL1, GRIK2, UGT2B7, HK3, HK2, APOBEC3H, MYH4, PCDHGA12, DSC2, PLXNA4, PCDHB13, KCNH6, CPB2, PTPRT, VIT, PCDHA7, KALRN, KCNH1, ZNF676, HSPA8, PCDHB8, PNLIPRP3, RPL8, PCDHA8, RHOV, CD276, FOXK1, PCDHA10, ZNF646, ZNF98, PCDHB15, FOXJ3, HS3ST1, ACSL4, PEX6, PCDHB14, TBC1D3H, FOXD4L6, TBC1D3, NET1, POLE, NOTCH2, NKX2-3, WT1, FAT4, UGT1A10, COL19A1, EVPL, REG1B, ABCC1, PLXNA2, CA4, COL4A3, KRT85, UNC5C, TBK1, PCDHA2, DUSP10, CDH1, CA11, PRDX2, REG3G, SLC4A2, FOXJ1, EGFR, MERTK, RXRA, KMT2C, AQP7, ERMAP, PCDHB6, EPHB1, BMPR2, TNC, ATP13A5, PCDHB12, COL8A1, CABP4, CDC42, ZNF267, PI4KB, CA10, CYP4F11, AK9, MDGA2, HLA-DQB1, ZNF492, ATP13A1, POU4F1, ZNF100, SOX9, AKT1, CNTN4, SSH1, SMAD4, PSG2, CYP4A11, PTPRG, ZNF83, DNAJC5B, CYP4X1, KRT78, HAVCR2, FOXA3, DNAJC6, PCDHB3, VHL, ATRX, RBM47, TP53, JPH3, LRRC3B, ZNF711, FOXF1, PCSK1, SF3B1, ARHGEF12, PIP4K2A, BTNL8, DCHS2, PTPN11, PNLIPRP1, MYLK3, PIK3R1, BRAF, FGFR2, IDH2, PRDX6, GALNTL5, IL36B, RET, UGT2A3, STK11, PCDHA11, COL6A6, EPHB3, FOXE1, IGSF3, DUSP5, FKBP9, UGT1A3, FOXD4L1, ABCC3, REG3A, MAGI2, SACS, CPA1, NGEF, COL4A5, FOXI1, PCDHB2, MYH13, FOXE3, DAPK3, CPS1, TIMD4, PCDHA9, PCDHA1, CALML6, CFTR, FOXD4L3, CHEK2, GFM1, CD300C, KCNJ12, GLIPR1L1, BTN2A2, EEF1B2, PCDHB5, UGT2A1, TTN, HEPH, ACSM3, DPP8, SPOP, ZNF333, SEC24C, GALNT13, ROS1, HS3ST4, ZNF708, ZNF431, USP3, TULP3, POTEF, MYLK, PSG5, C8B, GALNT17, PCDHA6, HAVCR1, CDH5, CNGA2, PGM5, GALNT8, CHD7, CTCF, FCRLA, CA6, COL4A1, CPA4, KCNJ4, PIK3CB, BIN2, SOX14, IDH1, KRT13, OAS1, PGA4, SEC24B, PCDHA4, HKDC1, OBSCN, SEC24A, FOXB1, CA1, LILRA2, SPHK1, RHOF, MARK1, LZTR1, PLXNA1, HMGCLL1, USP6, OPCML, ZNF776, PSG6, SSH3, EPPK1, DUSP6, CA5A, C7, IRF2, PCDHB11, DUSP7, SNTG2
